Paper: PMC4606992
Gene lists read by software from the paper's tables and supplementary files (Rummagene). Names were converted to human gene symbols, whatever the organism studied; row order is not kept.

Column: 13046_2015_235_MOESM4_ESM.xls-Ratioresult-Unnamed_3
Genes (265): PARP4, GBP4, CSPG4, H1-1, ARHGEF28, ZNF320, FEM1A, SPEN, COL6A1, CCNT2, FMOD, ROBO1, AKT3, MBTD1, NECAB2, ABCA1, TNRC18, SYCE3, OR56A4, ITGA6, MAGEB2, ARHGAP40, CDK6, H1-4, NXT2, SPINT1, BAGE, RND1, PRX, HIF1A, CCND1, RORA, TLE4, GOLGB1, NAV3, KRT222, MICAL2, ADGRA3, PSAPL1, ZNF711, LIM2, A2M, CD53, GHITM, MAN1C1, GTF2A1, PPFIBP1, MCRS1, DEFB1, SMIM24, ARID5B, PRKAR2B, AGPAT4, SERPINB4, TUBA1C, STAG2, MYOF, C10orf67, TUBB2B, NPFFR2, COL25A1, CT47A11, E2F2, RNF150, AFDN, PNPLA1, KRT4, CYP26B1, DSG2, NR1H4, GCNT3, SLC37A2, CCDC144A, REPS2, CCL20, CHSY3, POMC, BCHE, FOXP2, PRKCZ, TPO, XDH, UST, PSTPIP2, S100A14, SLITRK6, CD33, LMTK1, C4B, CHAC1, HUWE1, SESN3, KRT14, TMPRSS15, BDKRB2, NEBL, MAGEA9, SLC27A6, XAGE1A, LANCL2, AIM2, GKN2, ALDH1A1, SLC2A3, GCC2, GAP43, ZMAT3, CCNA2, SYT13, PHF6, GBP1, H1-3, CCL2, TENM2, INSL4, PDZD2, SPMIP5, SGCZ, LIPF, INPP4B, COX6B2, TFF1, DDIT3, ITPR2, HRCT1, NOX4, KCNK4, CFH, CRYM, FGF20, OR7D4, MAP1A, REEP1, ASPH, IL11, CREG2, MVB12B, PDCL2, EYS, HBG1, CAPRIN2, POU2AF2, FAM9B, HBE1, KLRC1, HOXB13, CHRM1, WFDC10B, PCDHB15, GRM3, SH3BGRL2, S100A2, TJP1, MYC, UNC45B, ECM2, APC, CDH1, EVL, DCLK1, WFIKKN1, FMR1, CEP350, SORL1, STXBP6, OCLN, MATN2, MGA, NELL2, RAB3B, PLA2G4F, CDK4, FAM25A, SPARC, PPFIBP2, NOTCH3, ARMCX1, ADORA2B, CERS6, C17orf67, KREMEN1, ANGPT1, TMEM190, PCDHB11, DCN, SUSD5, TP53, SOX30, RB1, THSD7A, IL1RN, ADGRL4, TRMT10A, TMEM139, MFAP5, LINGO2, PTPRR, SCN1A, GKN1, MTSS2, CKAP4, GNA15, USP15, HLA-DMB, LARS1, NFIA, MYO7A, PZP, PCNA, FGF14, SVOPL, S100P, MIA3, LAMA1, MKI67, CPD, UBASH3A, SPRY2, RBP4, GNG4, EGF, CD163L1, C11orf96, CFHR3, RGS17, FGF12, ZNF124, CFI, PARG, C5orf24, SERPINB3, KCNJ16, MAP1B, LETM2, MIA2, IFNLR1, DMBT1, ARL14, H2AC20, RNF157, BRWD1, TNFSF4, ZNF280A, CKMT1A, KRT17, HSP90AB1, DPYSL4, PCK1, CTNNBIP1, HES1, ETV1, RSAD2, SDR42E1, SLC9A3, SSX4B, LGSN, IL7R, FLI1, PECAM1, CT55, FCHO2, TRDMT1, SORCS2, MAST4, DOK7
